Paper: PMC10188454
Gene lists read by software from the paper's tables and supplementary files (Rummagene). Names were converted to human gene symbols, whatever the organism studied; row order is not kept.

Column: JHA2-4-450-s003.xlsx-Feuil1-Supplementary_Table1_Genes_studied_by_sequencing
Caption: generation sequencing (tNGS) and array‐comparative genome hybridization (aCGH) [5] and five new cases (Table **S1**)  Supporting Information  Click here for additional data file
Genes (46): EZH2, IDH1, BRAF, WT1, SMC3, PAX5, ETNK1, BCORL1, KRAS, PHF6, CEBPA, IDH2, KIT, SETBP1, FBXW7, PTPN11, RUNX1, CBL, TP53, NPM1, MPL, EPOR, SH2B3, TET2, NF1, PTPRT, U2AF1, ASXL1, FLT3, STAG2, GATA1, SF3B1, GATA2, NRAS, JAK3, CUX1, JAK2, CALR, SMC1A, SRSF2, IKZF1, BCOR, RAD21, DNMT3A, RB1, CSF3R
